Paper: PMC6513100
Gene lists read by software from the paper's tables and supplementary files (Rummagene). Names were converted to human gene symbols, whatever the organism studied; row order is not kept.

Column: ppat.1007669.s001.xlsx-Down-regulated-Unnamed_6
Caption: cut-off and a P-val <0.01 were established. Each contains around 1000 differentially expressed genes (**S1 Table**)  Transcriptome analysis of PBT exposed to AS1842856 treatment.PBT from 3 individual donors were cultured during 7 days in the presence of AS1842856 (500 nM) or vehicle only. Total RNA from these cells was reverse transcribed, resulting cDNAs were biotin labelled, then hybridized to Affymetrix GeneChip Clariom S Human arrays. Scanned images of these arrays were then analyzed with Expression Console software (Affymetrix) to obtain raw data (cel files) and metrics for Quality Controls. Microarrays CEL files were directly analyzed using the Transcriptome Analysis Console software (from ThermoFisher Scientific). Two distinct gene lists were established on the basis of a <-1.5 and >1.5-fold change cut-off and a P-val <0.01 between samples treated with A1842856 or vehicle only.(XLSX)  Click here for additional data file
Genes (952): ZNF780B, TGIF2, ARHGAP5, CREBRF, CLCF1, KCNA3, JADE1, RARG, PRKCB, CRLF3, SELP, ZBED5, CHMP1B, FBXL20, ARHGEF1, CCDC141, ATXN3, CCR2, CFLAR, IFIT2, ORMDL1, CILK1, BBS2, THOC3, ITM2B, FGF9, PLPPR2, OBSCN, SIDT1, STIM2, ZNF439, LENG8, SPIRE2, ACYP1, ZBP1, ARRDC5, CASP8AP2, FBXO32, SFSWAP, LRRC37B, ZNF830, SAMD9, PARP6, ZER1, FNBP4, ZNF773, ECI2, NR3C2, PSEN1, ACVR1C, KIAA0586, ZC3H13, GATAD2B, CCDC159, MORC3, PARP8, SLC25A37, HBP1, PACS1, ANKRA2, RFFL, CAMSAP2, INTS4, MAT2B, RBM26, NUP98, FANCD2, OTUD1, CALCOCO1, PHF3, IFT172, CLN5, RSBN1L, CDC37L1, VIM, CCDC66, DLEC1, ARGLU1, DRC2, CCNDBP1, LRRCC1, DDX17, AIM2, VSIG1, KPNA5, AS3MT, KAT2B, SRSF5, RABL2A, ISYNA1, FBXL13, ZNF140, TMEM243, WWC3, CDNF, ZNF425, H2AC15, GARRE1, RBM12B, PCNX1, ITGA5, CYTH4, BTD, COX14, TMEM182, SYS1, GIMAP7, PIM2, FPGT, SLC25A26, PIK3CG, RBM48, ZNF212, USP16, TRIM39, GKAP1, ARRB1, MED6, LBH, ZFP90, KLHL24, ZFP62, TOB1, UFSP2, PATL2, AASDH, JADE2, ZNF268, FKBP3, FAM111A, DIP2C, PAIP2, ST7L, TMEM208, KLRC3, WNT9B, ZNF44, SPMIP4, CDK5RAP3, TEPSIN, ALG14, KRT73, ATF7IP, CRTAM, ORC3, BCAS3, OSBPL2, AMN1, OGA, ZFP36L2, KIF20B, SLFN11, ZNF248, ACTR6, TC2N, PTGR3, SPTBN1, ZMAT1, MLLT6, ZNF83, PRPF3, NOL4L, TGIF1, ELP2, TMEM234, SLC16A10, RTN4IP1, USPL1, CDK12, NPIPA1, NSMCE3, CYP4V2, PREPL, SLFN12L, TUBD1, BTN3A2, COMMD2, PJA1, MXI1, UBALD2, EAPP, SERINC1, ZNF33A, TCEA3, CATSPERG, PHLPP1, RAPGEF6, ZMYM5, PPP1R16B, SBK1, UAP1, FDFT1, ERCC5, ZBTB41, TLK2, FAM216A, TPCN1, TMEM71, SMARCC1, RASGRP2, SLU7, GABBR1, ZNF630, TAB3, BTBD8, PRR5, NRF1, TIMMDC1, GPR174, DIP2A, ESYT2, ZNF782, YTHDC1, MED31, IQCK, LIG1, RNMT, PPP1R3E, HERC5, LATS1, AKAP8L, SGCB, RHOH, NUCKS1, DIDO1, RABL2B, TRIM38, C1QTNF3, PAIP2B, DISC1, NUB1, ZNF563, MAST4, SBDS, PHF10, GAL3ST4, POLG2, TXK, ZNF43, KIF2A, IQCN, NEURL4, NBR1, TIMM10B, ZFP14, YAE1, R3HDM2, CEP128, THAP7, PPP2R5C, TBC1D15, ZIK1, CAMK1D, TPM2, VNN2, NUAK2, GGT7, CYLD, KCTD9, TM2D3, SUN2, HYLS1, CCDC91, C12orf75, ARRDC2, SLC36A4, BACH2, ZNF200, ZNF211, SCML4, OAS2, ST3GAL5, YPEL3, TCP11L2, PLEKHM3, ERICH1, SEC62, CENATAC, ZNF700, NPIPB6, ASAH2B, UBXN7, CRY2, ZNF419, ZNF235, FYB1, CWF19L2, ZBTB44, PRMT2, RNF38, ADPRM, ADAM19, ZNF17, ZKSCAN3, ZBTB40, RNF214, C1QTNF6, KDM6B, ZDHHC15, C2orf68, IKZF5, TNFSF13B, C1orf50, GNLY, MRPL38, PTPN13, GPR18, BTN3A1, SAFB2, CAPRIN2, ZNF571, CAPN7, RNASEL, KDM3A, CFAP44, NR2C2, B3GALT2, DNAJC7, BCL2L11, ZNF132, CEP120, CEP290, CD200, CTDSPL2, PLEKHB1, TRDMT1, MT-CO2, ZNF333, N4BP2L2, ZNF226, ZNF577, TOPORS, HP1BP3, PBX2, BTG2, KIF22, PARP15, ZNF792, ZSCAN2, DNAAF10, CHMP7, PNMA1, BOD1L1, KDM2A, ZNF76, NPIPA7, CCDC191, TSC22D3, IMMP2L, POU6F1, IFNAR2, LAX1, CNOT6L, MKRN1, HDAC5, CFH, AP4B1, CORO2A, CD160, CSGALNACT1, RIF1, KMT2A, FBXO8, RSF1, NKAP, BPHL, TTC14, CMC1, STAT4, BBS9, ANKRD52, LUC7L3, ALDH6A1, IL16, RAB33B, NFAT5, C1orf162, VAMP4, CNBP, TMEM91, ZNF225, AGO2, PABIR3, REST, CHRNE, NOL8, CATSPERE, PIK3CB, ZNF793, C2CD2, ZNF829, BRWD1, MESD, NOG, NUMA1, LCAT, OSER1, OFD1, ATG14, STAMBP, ABTB1, RGCC, KDSR, PPIL4, KLHL21, EBAG9, SELENOM, PPM1N, PAQR8, YPEL5, MCM7, EVL, SP4, ZNF518B, RSRP1, CREB3, FGD3, GPRASP1, ZNF260, SRSF11, TTN, SIGIRR, C4orf36, GPR75-ASB3, KDM7A, ZNF606, ZNF347, ZNF287, TRPC1, TMEM140, ID3, KAT6A, ZNF331, CBX7, SRRM2, ZNF33B, FRAT1, KLHDC1, MIS18BP1, CYTIP, ARRDC3, YIPF4, FBXL16, CRIPT, ZNF141, HERC1, SYT11, TMEM116, MTMR8, SIMC1, PDE3B, AMIGO1, ZNF383, RCCD1, CXCR4, RBM39, UTP25, ANXA2R, GALT, CCDC152, PDE7A, GSPT2, IDNK, PNRC1, ASTE1, SURF1, TBCK, GOLGA8T, PDE9A, HAGH, MED7, CACNA1I, B3GALT4, ZNF638, PIK3IP1, PPM1K, YPEL2, SCAMP1, MX1, KLHDC2, ZEB1, PNPLA8, RNF168, MYBL1, KDM2B, BEX2, CLK4, UBL3, FBXO44, GIMAP2, GABARAPL1, OGT, PCYOX1, GTPBP10, GIMAP4, CPT2, CDKN1B, RPGR, ABLIM1, ZNF699, THEM4, ZNF649, ACACB, CYB561D2, ZNF302, S100A6, PIAS1, MTERF4, TBC1D19, BEX4, PNISR, ELF2, POGZ, AGTPBP1, ASF1A, EFEMP2, PELI2, ZNF483, HYKK, PCED1A, PNPLA2, HELQ, MARCHF8, ZBTB5, ATOSA, ENGASE, SMAP2, RNASET2, MZF1, CUBN, OAT, MBD5, DZIP3, PSIP1, CCNH, ZNF791, CCNL2, SELPLG, MTUS1, RFT1, PTGR2, RB1CC1, ZBTB18, SNED1, TRIM23, RTTN, DENND3, ZNF318, SYNE1, TAGAP, POLI, BRD3, ZNF253, APBA2, KIAA0513, FAM117B, SLC22A17, FAM120AOS, CEP68, ATM, BCL2A1, JAKMIP1, LCE1B, EZH1, ZNF548, SLC16A14, NPIPA8, PRRT1, ZNF737, ZNF790, TMEM143, THAP2, BTN3A3, VAMP1, TXNIP, DBNDD2, STK38, EEA1, DGKD, RASA3, ARHGAP25, PLEKHO1, BCLAF1, FAM193B, TRMT2B, C9orf72, ZC3H12D, SRSF7, ZNF786, ZNF827, CBX4, ITGB7, LIX1L, ASB3, ZBED8L, GOLGA8J, MLXIP, ARMCX4, ZNF816, GPATCH1, JMY, STMN3, SLC29A2, NPIPA5, HERC6, PASK, ZC3H6, MTRFR, SHISAL2A, CCNG2, WDR5B, TGFBR3, PLXDC1, GPR65, ZNF239, FAM161A, AP5M1, MAP9, ZNF25, NPHP3, KLC4, ZKSCAN8, NFIA, FAM227B, ATXN7L1, NLRP6, SPG7, ZNF623, GPA33, ANK3, PTGER4, ETFRF1, KIAA1958, ANKZF1, ANKRD36, ZNF461, RBM33, MPHOSPH8, SLC38A2, ANGEL2, MBLAC2, PLA2G6, BCL11B, SFMBT2, MT-ND3, ZNF589, TRABD2A, RBM43, ZNF430, SPSB3, ZNF415, SP100, LY9, UHRF2, MBNL1, PJA2, CCDC146, DYRK1B, BCL9L, SPICE1, IL7R, ZNF160, PLGLB1, PPBP, MBNL2, ADRB2, ZNF615, SGK3, TOM1L2, PBXIP1, ZNF585B, RMND5A, TMEM42, TTC12, TRAF3IP3, TFAP4, ZNF844, DENND4A, IER2, GABPB2, SLC25A36, SFI1, TRIM14, RIC3, PBX3, RSBN1, ARID4A, CLNS1A, WASL, CCDC14, GOLGA8R, STAG2, TSPAN6, RLN1, TRMT10B, PHC3, ZFC3H1, GPANK1, CLEC2D, ZNF189, JAML, MACROH2A2, N4BP2L1, RGMB, GZMK, CTSO, ZNF394, CCM2, PPFIBP2, TMEM272, ZHX2, TSPYL2, H4C2, AKTIP, ZNF432, WIPI2, PGRMC2, WDR48, CXorf65, BBX, INPP4B, TRAM1, CLEC2B, SARAF, CD247, DET1, PLPP5, HYOU1, FAM153A, CCDC180, ZNF493, LRIG2, DORIP1, SULT1B1, CROCC, HSD17B7, FBXO25, DYRK2, SAMSN1, STAT5B, TMX4, CRNKL1, MGAT4A, PLAG1, PTPRC, ING4, KLF9, PLEK2, TRIM68, HLA-F, MTR, TBCC, ZNF740, ZNF776, TRIM34, ARHGEF18, PHF20, ATXN7, OTUD5, ARHGAP21, GP5, ZNF875, MRNIP, ZBTB35, GANC, AHNAK, OSGEPL1, TNFAIP3, GLIPR1L2, SVIP, ITFG2, PHF12, TLR3, TMEM63A, USP44, CIRSR, THAP5, IFIT1, SRBD1, GOLGA8N, ZNF395, NIBAN1, RHBDF2, P2RY8, RNF5, ZNF564, TRAPPC4, ACE, HACL1, SLC27A3, ATG13, DPYD, PALM2AKAP2, PHF1, CCDC28A, ABHD10, FAM8A1, HERC3, BLOC1S4, SYDE2, ATRX, CDK11B, DCAF16, NR3C1, TUT4, RPS6KA5, KMT2E, FRG1, XPA, AAMDC, HSP90B1, NFATC2, NDRG1, CR1L, GADD45B, LYSMD2, ZKSCAN7, SLC35E2B, SELL, COQ8A, PLAC8, GCLC, THAP6, ZNF568, KCNN1, TMOD2, CLK1, CCND3, COQ6, SIRT1, TNFRSF25, LEPROTL1, YPEL1, ZRANB2, PCMTD1, CAMTA1, ZNF441, ZBTB37, SLC25A28, ZNF708, CCDC112, CDKL5, EXOSC5, RESF1, MSL2, CNTRL, RNF144A, MDM4, ZNF510, NPIPB8, AGBL3, MPP7, CEP63, MTURN, L3HYPDH, RECQL5, XRN1, P2RX7, CCL5, AK5, GCC2, STK17B, ZNF763, ZNF230, TCAF2, DENND11, ZNF274, ZNF681, COG1, CHD6, ZNF570, SMAD4, SSBP3, ANXA7, CEP76, PIM1, STN1, NSD3, TNFSF14, MIA3, PCNT, LMBR1L, USP25, FNBP1, SMC6, DNAJB9, TTC3, SF1, ACSM3, UFL1, ARHGEF2, CEP350, ZNF224, ING5, GSTM3, RICTOR, BBIP1, MYC, ST3GAL1, BET1L, TMCO4, ZNF350, CRBN, TRIM27, UMAD1, PGM3, TRIM56, CDON, TRANK1, LPIN2, HNRNPH3, PLEC, IFFO2, STK17A, NPIPA3, ZBTB25, TNNT3, ZNF846, BNIPL, SDHA, ISCU, DYNLL2, CELF2, MPI, PCMTD2, IDS, EFCAB13, CREBZF, BCKDHA, SERTAD2, NPIPB9, SFPQ, SNRNP70, ZNF292, STING1, PITPNC1, CIRBP, CR1, RIOX1, AUH, FAM117A, ZNF585A, UBALD1, ZNF181, ZNF416, NLRC5, NPAT, TFDP2, CTSF, FOXO4, SLC49A4, TMEM141

Column: ppat.1007669.s001.xlsx-Up-regulated-Unnamed_6
Genes (894): ULK3, RAB10, HINT1, ETHE1, SLC41A2, FAM184A, G6PC3, ERAL1, RPUSD4, ZNF267, SMAD7, GADD45A, ZC3HAV1L, SLC35D2, ARHGDIA, DTNBP1, UAP1L1, MCOLN3, DPM2, PFDN5, GET3, DIMT1, EIF2D, PAM, CTSA, SECISBP2L, LRP8, CTSG, RPL26L1, OSTC, NOSIP, DDA1, PPIL1, RPL10A, PEAK1, ARL8B, SIRT2, MIEN1, VPS26A, MPO, PLSCR1, SDCBP, GTSF1, PTPN12, MRPL34, CCT4, GLMP, PSMC4, CLPP, CNIH1, NPTN, OSBPL3, TMEM192, RORA, PDE4D, ATP5F1C, SLC25A33, TPMT, SLC7A11, TRIAP1, APOBEC3F, NAXE, MPDU1, C9orf85, CHST11, UBE2F, MRPL1, PPM1G, EMC8, IGF2R, PSMB4, ELOVL6, HPGDS, CIAPIN1, ATP5MJ, NEU1, RPL7A, R3HCC1L, ASCC1, ILK, EIF3M, PDPN, KIF1C, ANAPC15, M6PR, RCN1, TP53INP1, CCT6A, MFNG, ALDOC, MNAT1, SCP2, SLC43A1, GFI1, TMEM97, RASGRF2, JAK2, MICAL1, FAM3C, CHAC2, TOMM34, CCNA2, MKNK2, WASHC5, HSPA4, PPFIBP1, CENPF, UBE2N, BYSL, ADGRG6, MDM2, CLIC1, ERGIC3, ESRRA, PSMB5, PLAGL2, PWP2, GRAMD2B, RB1, RCAN1, SLC39A4, RNF138, ELOC, ICOS, PCGF5, GNB2, RRAGD, SPNS1, ANXA1, MCOLN1, KPNA2, TREML2, SPTLC2, EMC3, SLC25A5, STOML2, CCT5, HPS4, CHFR, HSPD1, ZAP70, ERMP1, GNS, TIMM10, FASTKD1, PRF1, UXS1, ZNF710, PARK7, CD5, CYSLTR1, RALY, FAU, CDCA7L, ERG28, NOB1, MREG, ITPRIPL1, TMEM126B, TADA3, POLR1A, PNPO, SNRPE, MYL6, TAF9B, TMEM167A, ERICH2, IGBP1, TXN2, DCTN2, DCLRE1A, ATP6V0B, EIF2A, PSMD8, PRDM1, TNFRSF9, SNTB1, COX4I1, APOBEC3H, EDA2R, COX7A2L, NCR3LG1, MED20, EIF6, YBX3, EIF2B4, HEXB, RBM3, AMIGO2, SLC7A5, SLC38A5, EPB41L2, BZW2, GTF2H1, GTF3C6, ATP6V1D, GSAP, GNAO1, ACLY, MRPL18, DYNLL1, DLG4, NCALD, SPC25, VDAC1, HS1BP3, TIMM8A, LAP3, RNF152, CRELD2, SLC40A1, KRAS, MTCH2, PRTN3, BATF, CGAS, FAHD1, C10orf88, GPRIN3, VWA7, RRM1, HNRNPLL, CDYL, BTG3, TOB2, ORC1, LRRC58, POMP, TMEM171, ATP5F1A, LDAH, RPA1, PTDSS1, OSBPL5, DIAPH2, RNF175, KRABD5, PRELID1, TLE4, RMP64, VAMP8, MDH2, FIG4, FGL2, RACGAP1, CYB5B, MTMR2, NXT2, CHMP1A, NAP1L4, SLC9A9, IL12RB2, FNIP2, ABTB3, PSMD9, COA7, LTA4H, WBP1L, TRPC3, ZCCHC14, CS, WDR12, PGM2L1, C3AR1, CYREN, ENO1, GFUS, PYCR1, HSPB1, ANXA4, RPL27, DDX49, CD200R1, PSMD14, PDSS1, SYTL2, PACC1, HIGD2A, LRRC8D, CDK2, TFRC, LAMP2, MSANTD3-TMEFF1, CHRAC1, PPP4C, RPLP1, PYM1, EDEM1, RSL1D1, NPC1, SLC35D1, RAB1B, LUZP1, YIF1B, BUB1B, SOCS2, ENC1, MRRF, SNRPB2, RPLP0, SLC16A1, SIRAL1, TM9SF2, GPX1, COMMD9, RANBP9, SLC2A8, FLT3LG, COX5A, WDR41, EIF3F, COPS3, DNASE1L1, TGFBR1, PITHD1, RALGPS1, YEATS4, KGD4, PLXNC1, CDK4, MGAT5, OLA1, PTRHD1, CSF1, UBXN10, ZDHHC3, PTPN11, RAVER2, GMNN, MTX1, RNASE6, DCUN1D1, RAP2A, SRPK2, TM6SF1, CBS, COX6A1, NSDHL, CASP6, CHAC1, LAMTOR3, ARPC3, GINS1, VPS33A, USP31, SLC4A2, SAE1, UBE2M, FAM50A, CLTC, ANAPC10, LMO4, BIVM, TNFSF8, UEVLD, MYO19, ITPRIP, NAGLU, SEC11A, HOOK3, METAP1D, IMPDH2, SSR4, PIAS2, RPF2, TIMM17A, PMVK, IDH3G, KCTD10, DENND1B, GGA2, PUS3, ARPC1A, UFC1, CCL18, SUV39H2, SNRPD2, STX7, SCFD2, CISD1, XTBD1, CLOCK, CHD1L, CEACAM1, UBE2J1, LAMTOR5, TOMM22, FASN, RUMY2, NRAS, AGPS, SLC35D4, ACAT1, KLHL2, NIP7, NOA1, H2AC25, MME, SPDL1, CLTA, EDF1, TRO, KIF9, TRIB3, PPP1R14B, DUS2, CPTP, NACC1, ARPIN-AP3S2, FBXO30, PIP4K2A, DESI2, CTNS, MRPL3, EEFSEC, PTP4A1, GTF2E1, BOLA3, MGME1, TPM4, NDUFA6, NDUFA12, PON2, LYPLA2, SLC25A6, HAVCR2, PDCD10, RUNX2, TPP1, ATP6AP2, PSMA1, IL6ST, SLC25A13, AFF3, SLC25A30, CCNC, DHDDS, LRIG1, DHRS7, MAN1A1, ATP5F1B, UQCRH, IDO1, PER3, MPV17, COPZ1, SH3BGRL2, USP30, GBE1, IFNGR1, CHAF1A, LETM1, POLE4, NLN, RCN2, BMP2K, PAICS, ARPC4, ARHGEF35, PABPC4, STXBP1, HNRNPA0, HOMER2, ATP5MC3, HCCS, TOR2A, WASF1, CCT3, SLC22A15, CASZ1, PCDH12, DCTPP1, POLR1D, ESYT1, DPP4, RENBP, LRRC42, ZDHHC21, CIAO2A, TAX1BP3, CYC1, OCRL, ANKFY1, GMFB, PRKD3, SNX9, TM7SF3, BTLA, BTF3, SLC35B1, RPS19, ATP5MF, TNS4, CPNE2, EID1, AKIRIN2, MRPL37, GCA, GBGT1, CERS6, RPS6KA1, SLC39A8, NRP2, TLR1, PREP, CALML4, EIF3H, FLCN, PRR5L, AKT1, HSPE1, ATP6V1A, HNRNPF, NDOR1, GOT1, ARSB, CHCHD10, TCF7L2, PNO1, HMG20A, MYO5A, PSMG1, SLC7A8, TRIP4, ARF6, BST2, UXT, SHMT2, SLC1A5, AP3D1, NACA2, CD40LG, COPS4, CRTAP, TSPAN5, FOXRED2, ZMAT3, PRDX5, AXIN2, VLDLR, MYO1D, COX6C, POLDIP2, ATP2A3, HS2ST1, BHLHE40, ABRACL, TUBA1C, CHCHD3, VEGFA, NEXN, TMEM135, ZSWIM8, SRGN, SPTSSA, PSMC5, CDK2AP1, AKR1B1, RGL1, GPN1, NPM3, MINDY1, EIF3K, WASHC2C, CMTR2, TNFSF4, MRPS11, COMMD4, MYB, SLC38A12, EIPR1, FZD6, APH1A, RIPK2, TRIP11, ITPKC, PDZD8, GLUD1, MBD3, TEX264, CPSF3, DCBLD2, ETF1, PCNA, PKP4, CKS2, WDR7, GPR160, ADAT2, MANBA, MRPS15, NAT9, LYST, ICAM3, MRPL12, LAMTOR1, VPS51, GSK3B, C1GALT1, MRPL23, GTPBP8, EBPL, TXN, GNPDA1, CCNG1, PPP1CA, RANBP10, TIGAR, PPP1R18, FRMD4A, KCTD7, COX8A, GIPC1, MFSD1, RPS5, SNX24, MFHAS1, TMEM68, TWF2, SLC35E1, MZT2B, YWHAH, RPL29, P2RY14, ISM1, SPRING1, PHPT1, PCK2, ST6GALNAC3, HMGXB3, PRIM2, MYO1G, RPL18A, HPCAL1, DDX10, H1-0, NOL11, LAIR2, LANCL2, SNX3, LYPLA1, RAD9A, CYSTM1, RAN, PEPD, UROD, RUMY1, PEDS1-UBE2V1, MTHFD2, DSC2, ATP2A2, AP1B1, TASP1, ENTPD7, CLIC4, RAP2B, CLN6, C3orf52, SLC14A1, MTHFD1, SLC4A10, ARHGAP18, ATP5MC1, MID1IP1, TNFSF12-TNFSF13, ACTN4, ABHD14B, PGAM1, PDE8B, UBXN8, TMEM165, CHST10, ABCB6, NPPC, RAB5C, PLD6, C1QBP, RRAGC, RELL1, VAMP3, LAGE3, ATP8B4, IPO4, NTAN1, PMAIP1, ALYREF, NUDT19, TPI1, SHLD2, RAMAC, PRDX6, TBC1D24, ILF2, PIGW, SLC35C1, RASL11A, EXO1, PFAS, ATP6V1H, BAX, STK3, TLE1, IPO5, RIC1, DUSP16, SUSD1, AZU1, AP2S1, PGM1, ARHGAP1, ADAMTS17, ERP29, NMD3, GARNL3, TCAIM, SEH1L, HBS1L, ATP5PD, AEN, GDE1, ACYP2, ATP1A1, ASMTL, TMPRSS11E, MIEF1, SNRPF, ATP1B3, PECR, DEGS1, SLC19A1, KCNAB2, CYP2J2, OPTN, SLC66A2, HEXA, WSB2, BMPR1B, HIGD1A, ZNF513, CLGN, ETFA, RPIA, PHB1, QSOX1, SLC12A2, TIPIN, ENOPH1, FAS, TACO1, CTSC, RPL37A, ATP6V1F, TUBGCP4, COX10, ITPK1, TRIP10, PGK1, PSMC3, EIF3I, SLC52A2, MAN2B1, HADHA, SCLY, AGPAT5, BICDL1, TRIM32, OS9, CD59, TBCA, DPY19L1, WARS2, PRDX3, ARL2, FBL, MAP2K2, CUX1, LRPPRC, MGAT4B, PPP3CC, ATP5PB, GYPC, MANSC4, ARHGEF5, MAP2K3, GGCT, ATP13A3, POLD2, ATP6V1C1, EEPD1, SPIN1, ACOT7, NR1D1, FAM120A, ARMC6, RHOG, AFG3L2, SLC4A4, HK2, PKM, PSMA2, OSBPL6, GPR155, MRPL11, CTPS1, APEX2, FERRY3, PGM2, RPS9, ICA1L, RASGRP1, HAT1, RNASE2, PRCP, CD320, PPA1, MRPS27, PAK1IP1, MCM3, LTAP1, GFOD1, ERMAP, CTDNEP1, ALDH18A1, XPNPEP1, TMEM9B, LIG4, UBAC1, ATP9A, EIF3L, SLC8B1, GAPDH, MAGEH1, C19orf53, FDXR, UBIAD1, CHP1, AURKAIP1, TSC22D1, PPIL3, NCOA4, INTS9, TSPAN17, ATP6V0D1, AQP3, ANXA6, STRAP, FANCC, MRPS12, SIK1, RTCA, DPP7, PSME3, HSDL1, ULBP1, CST7, PPP1CC, NUTF2, RNASE3, ANKRD39, CDC27, MRPS16, ATP5MG, HINT2, GBA1, BCAT1, TARS3, DCTN3, GNAQ, MTHFD1L, NAA38, AKAP5, NDUFA10, CDK5, TIMELESS, TFPT, EPAS1, ANKRD50, COPRS, QPCT, PNP, DCBLD1, TEF, INPP5D, MEST, ORAI3, CUL1, CHUK, ADSL, DSC1, PGAP2, CYB5R5, CYSLTR2, CD226, RTRAF
